Source: Rummagene, which extracts columns of genes from supplementary tables. Genes are given as human symbols even where the study used another organism, and not in the table's order.

Genes (5): ASAH1, EGFR, KRAS, PIK3CA, SERPINB3
Column: v1.xml-Table_3-Cancer_type

Paper: PMC7495502
